Paper: PMC10806268 (part 157 of 167)
Source: Rummagene, which extracts columns of genes from supplementary tables. Genes are given as human symbols even where the study used another organism, and not in the table's order.

Column: mmc5.xlsx-h_all_v2022_1_Hs_symbols-Unnamed_1208
Genes (97): ABCC8, ABHD17A, ACVR1, ADGRG6, ASCC2, BCR, BMP5, BMPR1B, C1S, CA9, CADPS, CCDC40, CCT3, CD36, CDC27, CHMP4C, DDR1, DEK, DIABLO, DRGX, ECSCR, FBF1, FBP2, FGF19, FZD4, GCC1, GDF15, GPRC5A, H2BC12, HACE1, KBTBD7, KLF4, KRTAP9-3, MACROH2A1, MED20, MUS81, N4BP2, NR1D1, NSD1, OR6A2, PCDHGA9, PEX2, PF4V1, PIGZ, PPAT, PRKDC, PRR5L, PSMD10, PTN, PTPRN, RAB3A, RARRES2, RB1, REN, RET, RFXAP, ROBO1, SCGB1A1, SCN5A, SDC4, SEC62, SFMBT2, SFRP4, SINHCAF, SLC22A8, SLC44A2, SLC6A11, SLC6A8, SLC7A5, SLFN11, SNAP25, SNCB, SNRPF, SNX4, SP3, SRF, ST3GAL3, STAT5B, SUCNR1, SV2A, TBX1, TET1, TF, TFB2M, TMEM59, TRIP4, TRIP6, TWIST1, UBB, UBE2F, VPS4B, WDR1, ZNF106, ZNF217, ZNF677, ZNF830, ZYX

Column: mmc5.xlsx-h_all_v2022_1_Hs_symbols-Unnamed_1209
Genes (97): ACE2, ACTB, ACTN2, ASAH2, ATAD5, ATP6V1G1, B4GALT6, BARX2, BCAR1, BCL2L1, BRAF, C2, CAMSAP3, CASP8, CD40LG, CDC42, CFP, CLOCK, CORO7, DCSTAMP, DHX58, DMAP1, DMRT3, DOLPP1, EPC1, FUZ, FZD7, GPHRA, H2AC20, HS3ST3B1, HSD3B7, IFT57, IKZF4, KLHL42, KRTAP9-8, LACRT, LRP8, MED12, MKKS, MRPL33, NCOA5, NKX1-1, NOC3L, NPFF, NPHS2, NR1H2, NRXN1, ONECUT2, PALS1, PELI2, PIAS2, PPP1R11, PRKAR1A, PSG3, PTAFR, RAB3B, RENBP, RET, RGS20, RIMBP3, ROBO2, RPRD1B, RPS6, SCN7A, SEC16A, SELE, SET, SFRP5, SGK1, SLBP, SLC22A2, SLC25A27, SLC6A12, SLC6A4, SLIT2, SNCA, SNCG, SNRPG, SNX3, SP4, ST8SIA1, STK4, SYK, TDRD12, TEX13B, TFF1, TIMM50, TNFSF4, TRAPPC10, TRO, TRPM2, TRPV4, UBE2D1, ZCCHC7, ZNF146, ZNF223, ZNF347

Column: mmc5.xlsx-h_all_v2022_1_Hs_symbols-Unnamed_1210
Genes (99): ALMS1, ASH2L, ATP5MF, B4GALT5, BAG6, BCL2L1, BCL2L2, BMP1, BMPR2, BTG2, C15orf62, C3, CANX, CCR2, CDC42, CHMP7, CHPF, CRIPTO, DOP1B, EPB41L5, FOXL2, FZD8, GFRA4, GJC2, GPAA1, GTPBP1, H2AC21, HHAT, HHIP, HS3ST3A1, IKZF5, INSYN2A, ITPKC, KCNH7, KIF26B, KLHL12, KRTAP17-1, LHX2, LIN7A, LITAF, MAPK1, MIDEAS, NCOA4, NPIPA1, NR1D1, OTOF, OVOL2, PGC, PLPP1, PRM3, PSEN1, PSG9, PTGER1, RAB4A, RASSF10, REST, RETSAT, RIT2, RND2, RO60, ROCK1, RORA, SCN8A, SCNM1, SFPQ, SIGIRR, SLC4A7, SLC6A13, SLC6A6, SLC6A9, SNCG, SNRPN, SNX1, SOX13, SRY, STK10, SYN1, TAOK1, TEX13A, TFF2, TNIP3, TNNC1, TP53INP2, TRIB3, TRPC3, TSC2, TUBGCP6, UBE2L3, UNC5C, USP44, USP48, VARS2, VDR, VPS9D1, ZFHX2, ZKSCAN3, ZNF174, ZNF224, ZNF71

Column: mmc5.xlsx-h_all_v2022_1_Hs_symbols-Unnamed_1211
Genes (98): AHNAK, AURKA, BCL2, BCR, BRCC3, BUB1B, CAMK1G, CASP3, CCNB3, CEMIP, CERS4, CLRN2, CNOT8, COQ10A, CREB5, CREBZF, CSF1, CUBN, CXCR4, ELOVL2, ENTPD5, FGFBP1, GDPD5, GNA14, HIP1R, HS1BP3, HS6ST1, IQGAP1, JADE1, KLHL25, LIN52, MAPK3, MED12, MICAL3, NAXD, NPFF, NPFFR1, NR1D1, NUMB, OBSCN, PDGFD, PHB1, PHLDA2, PMEL, PPP2CA, PRAMEF22, PSEN2, PSMA1, PTGER2, PYGO2, RAB5A, RAD9A, RBAK, RET, RGS2, RHBDD1, RIN1, RIPK1, RLF, RPL11, RPS14, SCN9A, SELENOK, SFRP1, SHTN1, SLC22A13, SLC4A8, SLC6A11, SLC7A1, SMARCA4, SNX1, SNX2, SOS1, SOX17, SPI1, SS18, STX3, SUDS3, SYN2, TG, TMEM35A, TNNT2, TRAF2, TRIM27, TRPC6, TSPYL5, TUBA1A, TYROBP, UBE2N, USP42, USP9X, VEGFA, WDR82, YLPM1, ZNF175, ZNF225, ZNF560, ZW10

Column: mmc5.xlsx-h_all_v2022_1_Hs_symbols-Unnamed_1212
Genes (99): AKR1C3, ATP5IF1, ATP6V1G1, AUH, AUNIP, BAD, BCL2L2, BCL3, BNIP3L, BUB3, CAPN2, CASD1, CD63, CDC42, CDKL5, CEP126, CHMP7, CLOCK, CNOT12, COPB2, CRLF2, DDI2, DDX39B, EIF3A, ERI3, ESX1, FADD, FZD5, GFUS, GTF3C3, GZF1, HES4, HIF3A, KATNAL1, LRRC4B, LRRCC1, MAPK7, MEAK7, MLST8, NDEL1, NFE2L3, NR1D1, NRP1, NXN, PARP9, PHACTR4, PI3, PNPLA3, PRAMEF15, PRKAR1B, PRMT9, PRPH2, PSCA, PSPH, PTGER3, RAB5B, RAD17, REL, RFPL1, RGS4, RIC3, RNF20, RPL23, RPL26, RPRD1B, RPS17, RPS3, SAMD1, SCN10A, SGK1, SH3GL2, SINHCAF, SLC12A6, SLC6A12, SLC7A2, SNX2, SPG7, SPIB, STX4, TAF1, TCL1B, TEK, TET1, TGFA, TMEM38B, TP53, TRAF3, TRIM39, TRPM2, UBE2V1, VCL, VHL, ZC3HAV1, ZFP36L1, ZNF202, ZNF226, ZNF273, ZNF592, ZNRF3

Column: mmc5.xlsx-h_all_v2022_1_Hs_symbols-Unnamed_1213
Genes (96): ACAD10, ACTB, ACVRL1, ADGRL4, AGK, ASCC2, ATP5MF, BARHL1, BMP6, BRCA1, BUB3, C5, CAMK2B, CCAR2, CCNQ, CD40, CDY1, CEMIP, CEP295, COX5A, CPEB4, CTR9, CYP2W1, DDX54, EIF3B, ENKD1, EP400, EZR, FOXO4, FZD4, GPBP1L1, GUCA1C, IFNK, LBX2, MAP3K7, MAPK8, MARCO, MEPCE, MTRF1, NOS1AP, PDCL3, PLA2G7, PPT2, PTAFR, PTGFR, PYM1, RAB13, RAC2, RAD21, RDX, REG1A, RFX4, RGS2, RNF220, RPL37, RPS19, RPS6KB1, SACK1G, SCNN1A, SDHAF1, SEMA3B, SEMA4G, SERPINB9, SESN2, SFRP2, SH3GL3, SLC30A5, SLC6A13, SLC8A2, SMARCB1, SNAP23, SOD1, SORL1, SOX9, SRD5A3, STAT1, STK11, STXBP1, SUDS3, SYAP1, SYNJ2, TESK1, TGFB1, THAP7, TPR, TRAF6, TSNAX, UBE2V2, VDR, WWC2, ZNF207, ZNF227, ZNF516, ZNF622, ZNF667, ZNF71

Column: mmc5.xlsx-h_all_v2022_1_Hs_symbols-Unnamed_1214
Genes (97): ACTR6, ARHGEF7, ARL6, AURKB, BICC1, BIRC7, BMP7, BPNT2, BRCA2, C3AR1, C5AR1, CAPRIN2, CPEB1, DDX21, DHFR, DPPA4, ERI1, ESPN, FHDC1, FMN2, GKAP1, GORASP1, GRHL3, HAND1, HS2ST1, HSP90B1, IER2, KYAT3, LBH, LPIN2, MANF, MAPK11, MAPKAP1, MRPS25, NAPG, NEU1, NOD2, NRXN1, NUDT16L1, OPN4, OVOL2, PIGR, PITPNM1, PTEN, PTGIR, PTPN11, RAB27A, RAD51, RAD51B, REG1B, RGS6, RGS7, RHBDF2, RHEB, RNASEL, RNF4, RPS19, RPS24, RPS3, S1PR4, SCG5, SCNN1B, SCRT2, SEPTIN11, SFRP4, SLAMF8, SLC1A6, SLC44A4, SLC7A1, SLC8A1, SORL1, SOX11, SOX4, SREBF1, STAT3, STRN, STXBP3, TAP1, TFAP4, TGFB1I1, TM9SF2, TMEM63A, TRPT1, TSEN34, TSPY1, UBE3A, UNC119, UPF1, USP28, USP48, VAMP4, VEGFA, VIP, ZNF112, ZNF432, ZNF436, ZNF649

Column: mmc5.xlsx-h_all_v2022_1_Hs_symbols-Unnamed_1215
Genes (95): ABCG1, ABCG2, ABHD6, ACVR1B, ANTKMT, ARHGEF10, BBS7, BDKRB1, BDKRB2, BHLHE40, BMPR1A, BSG, C3orf52, C4A, CD28, CD68, CLK4, CPEB1, CTTNBP2, DEFA1B, DPF1, DRC2, EIF2AK3, EIF5B, FAM161A, FBXW4, FGF23, FSD1, HMGA2, INHBE, INTS4, MAPK9, METRN, METTL3, MORF4L2, MUL1, NAPA, NOC4L, NR2F2, PIEZO1, PIK3CA, PRKAR2A, PROS1, PSMA6, PSTPIP2, PTGIS, PTTG1, RAB27B, RAD51C, RAF1, RAP2C, RELA, RGS10, RGS11, RHBDD1, RIT2, RNF4, RNF5, RPS7, SARS2, SCNN1D, SCX, SGK1, SH3GL2, SHH, SLC22A14, SLC2A1, SLC7A2, SLC8A3, SP100, SPAST, SPHK1, SPHK2, SPI1, SREBF2, SS18, ST18, STAT5B, STRA6, STX16, STX3, SUMO1, TAP2, TGFB2, TRPV1, TSC1, TTK, USP29, VEGFB, VPS25, WNT10A, ZC3H12A, ZNF229, ZNF248, ZNF462

Column: mmc5.xlsx-h_all_v2022_1_Hs_symbols-Unnamed_1216
Genes (94): ACTL6A, ADGRV1, ALX1, BCHE, BCL3, BMPR1B, BPI, BRD2, BST1, BZW1, C4B, CDC14B, CPLANE2, CPTP, CXCR5, DDI2, DDRGK1, DHX32, HAND2, HEPH, IKBKE, IL18RAP, KAT8, KMT2C, KRIT1, LATS1, LGALS14, LPCAT2, MAPK10, METTL16, MICAL2, MIF4GD, MKKS, MTA2, ORMDL1, PICK1, PIK3CD, PNPLA3, POM121L2, PPAN, PRAMEF33, PSTPIP1, PTPN14, PTPRB, RAB5C, RAD51B, RAPGEF2, RELB, RGS9, RNASEH2B, RNF34, RNF6, ROCK1, ROPN1L, RPS12, RYK, RYR1, SCNN1G, SCYL1, SECISBP2, SHC1, SHH, SHOX2, SLC2A4, SLC8A2, SLC9A1, SOCS3, SPATA31A3, SPI1, SPTBN1, SRF, SRSF6, STAT6, STK11, STRADA, STX11, STXBP1, TARS1, TFRC, TGFB3, TMIGD3, TRIM62, TSC2, TWIST1, UCN, USP37, VEGFC, VMA22, WFS1, WRNIP1, ZDHHC14, ZNF230, ZNF544, ZNF646

Column: mmc5.xlsx-h_all_v2022_1_Hs_symbols-Unnamed_1217
Genes (95): ACTN2, AGBL5, ASXL3, ATP2C2, AVPI1, BDNF, BFSP2, BSG, BTK, C4BPA, CACNB4, CALR, CAMP, CCL2, CCR2, CD34, CDC14A, CHMP4C, CLCA2, CNOT9, CPNE3, CREB3L2, DCPH1, DTNBP1, ECRG4, EIF4ENIF1, EXOSC5, FANCM, FASTKD3, FUZ, GAL3ST4, H2BC21, HAUS3, HDAC9, HS1BP3, IL18R1, IL21, IRX6, LEFTY2, LMBR1, LPIN2, MAPK13, MPPE1, MTMR9, MYRF, NIF3L1, NOLC1, NR1H2, NSD2, ORMDL3, PARP16, PIK3CG, PPP2R3A, PRAMEF19, PRKAR2B, PTGS2, PTPRC, PUM1, RAC1, RAD51D, RAF1, REN, RNF4, RORA, RPS15, RUNX2, RYR2, SFXN1, SH3PXD2A, SHMT1, SHOC2, SLC24A3, SLC7A4, SLC9A2, SLIT1, SMURF2, SNX25, SPATA31A5, SPTBN1, SRC, SRP9, SRY, STIM1, STX10, SUPV3L1, SYK, TCIM, TGFA, TSG101, VPS25, ZNF232, ZNF410, ZNF536, ZNF598, ZNF770

Column: mmc5.xlsx-h_all_v2022_1_Hs_symbols-Unnamed_1218
Genes (96): ABCE1, ACTN3, ADAM17, AKAP6, ALX4, BCCIP, BCL6, BCL7C, BIRC6, BMPR2, BOD1, C4BPB, CBLN1, CCL3, CDK1, CDK10, CDKL5, CHMP4C, CLEC7A, CRPPA, CSRP3, DDHD1, DPF3, DPM2, EIPR1, FNIP1, GALR2, GDF5, GOLGA8S, HHIP, IRX3, KIAA1614, LMAN1L, MAP2K1, MEIS3, MEX3B, NELFA, NKX3-2, NUCKS1, OR2A4, OXSR1, PIK3R1, PIP4K2B, PRAMEF20, PRKCA, PSMB4, PTH1R, PTPRF, QKI, RAB11FIP1, RAC2, RAN, RAP1GAP, RARA, RNPEP, ROCK2, RORB, RPS20, RUVBL1, RYR3, SAA1, SECISBP2L, SFXN5, SHC1, SIAH1, SLBP, SLC25A44, SLC8A1, SLC9A3, SMO, SPTBN2, SRI, SSB, ST18, STAT1, SYT1, SYVN1, TADA2A, TCP1, TFDP1, TGFB1, TGFBI, TIPE2, TMEM100, TMEM222, TSLIG2, TSPY9, UBE2G2, UCKL1, UPF1, USP14, VCP, VMA22, WARS1, ZNF236, ZSCAN12

Column: mmc5.xlsx-h_all_v2022_1_Hs_symbols-Unnamed_1219
Genes (94): ABCG2, ACTN1, ACVR1B, ANKRD27, APOL5, BCL7B, BCL7C, BSN, BUB1, C2CD5, C5, CCL11, CD36, CD81, CNTN2, CUL4B, DDX50, DERL3, ECRG4, EDA2R, EIF5A2, ELL3, FGF23, GOLGA8J, GPR135, GSTO1, HCAR3, HDAC4, IRX1, KLF7, LIN7A, LTBP4, LXN, MAGEB17, MAP2K2, MCOLN3, MCPH1, MCTP1, MLEC, NCOA3, NMRK1, P2RY12, PAK6, PIK3R2, PLA2G6, PRDM2, PTK2, PTPN3, PTPRG, PURA, RALA, RALGPS1, RANGAP1, RARA, RARB, REST, RIOK2, RORC, RUVBL1, RXRA, S100A8, SAG, SIAH2, SLC23A2, SLC8A3, SLC9A5, SMURF2, SNAI2, SNCA, SPAG16, SPCS3, SRC, SREBF1, STAT2, STK11, STMP1, SYCE3, SYT4, TAF1, TAF15, TENM2, TGFB2, TGFBR1, TMED9, TMEM63A, TSPY3, TUB, VASP, VEGFA, WDR77, WNT1, WNT5A, ZFP36L1, ZNF607

Column: mmc5.xlsx-h_all_v2022_1_Hs_symbols-Unnamed_1220
Genes (95): ABCC8, ADAM23, AKAP6, ALG9, APOL4, BCL2L1, BCL7B, BCL9, BRAF, BTBD6, C2CD2L, C5AR1, CAPN2, CDK5R1, CDK5RAP3, CLN6, CORO7, CTNNBIP1, CUL4A, CXCL12, DTNBP1, EIF2AK3, EIF4A3, FMNL3, GOLGA8T, HCN2, HDAC4, HEG1, ISL2, KLF4, KLF5, KMT2D, LST1, MAGED4B, MAP2K3, MFF, P2RY12, PAPPA2, PAX8, PIEZO1, PKDCC, PLA2G1B, PORCN, PPP3CA, PRKCB, PSMA1, PTH2R, PTPN6, PTPRJ, PURB, RAN, RARA, RARB, RARG, RBM42, RGPD8, RHBDF2, ROBO1, RUNX1, RYK, S100A9, SCARB1, SERPINB3, SHC1, SHMT2, SLC10A1, SLC23A1, SLC9A1, SMARCA2, SMYD3, SOCS2, SOCS5, SOD1, SREBF2, STAT3, SUDS3, SYVN1, TAF2, TBCD, TBX4, TCHP, TDG, TGFB3, TGFBR2, TUBG1, ULK1, USO1, VAV1, VEGFB, WASF1, WNT10B, WNT2, ZNF334, ZNF623, ZNF655

Column: mmc5.xlsx-h_all_v2022_1_Hs_symbols-Unnamed_1221
Genes (94): ACSM3, ACSM5, ACTC1, ADAMTS1, AKAP5, ANXA8L1, ATG13, BCLAF1, BDNF, CAPN3, CASP8, CCKAR, CEP97, CFLAR, CHRNA6, CNTN2, CUL3, CUL4B, DDX28, DDX39B, DDX54, DEPDC5, DNAH17, EIF4E2, FCGR2C, GAREM1, HLTF, KIRREL2, LEFTY2, LRRC19, MAP2K5, MAPK8IP1, MARK4, MAVS, MED14, METTL17, MUL1, NEURL1, NEUROD4, NIBAN2, NLRX1, PEF1, PIEZO2, PLA2G4A, POLDIP3, PRDM9, PRDX2, PTPRK, RAB11A, RANGAP1, RARB, RARG, RB1, ROBO1, ROCK1, RPE65, SERPINB4, SGK1, SHH, SLC10A2, SLC12A5, SLC12A6, SLC2A10, SLC9A2, SORL1, SRP9, ST8SIA2, STAT4, STX1A, SUMO3, TAF4, TBC1D4, TET1, TGFBR3, TOMM20, TP63, TRIM11, TRIM27, TRIM49, TRIP13, TSPY4, USP46, VAMP7, VCAM1, VEGFC, WNT11, WNT3, ZC3HAV1, ZDHHC11, ZDHHC11B, ZEB2, ZFP36L2, ZNF485, ZNF655

Column: mmc5.xlsx-h_all_v2022_1_Hs_symbols-Unnamed_1222
Genes (95): ACBD3, APLN, ARID1A, ARID4A, AURKA, AXL, BCAR3, BCL11B, BCR, BMI1, BRINP2, C2CD2L, C6, CALR, CDC6, CDH23, CEACAM1, CELF4, CELF6, CHMP6, CUL2, CUL4A, CXXC4, DYRK1B, EEA1, ESYT2, EZR, GDF15, GOLGA8K, HAUS8, KCNE2, LBH, LMLN, MAML1, MAP2K6, MCTP1, MRPL19, MUC6, NIBAN2, NICN1, NPIPA1, NXF2B, OXSM, PGLYRP4, PLA2G5, PPP3CB, PRAMEF33, PRDM11, PTDSS2, PTPRM, RAP1A, RAPGEF2, RARG, RARRES1, RGS1, ROCK1, ROCK2, RORA, RPTOR, RUNX3, S100A4, SCD, SHMT1, SLAMF1, SLC11A1, SLC25A27, SLC25A46, SLC4A7, SLC9A3, SMARCA4, SNAP23, SOS1, SRP14, SSNA1, STAT5A, STX3, SYK, SYNJ1, TAF4B, TBCE, TCTN1, TEC, TECTA, TGFBR1, THBS1, THOC6, TM4SF20, TSEN34, TSPY8, VCL, WNT5A, WT1, ZBTB24, ZKSCAN8, ZNF426

Column: mmc5.xlsx-h_all_v2022_1_Hs_symbols-Unnamed_1223
Genes (95): ALG13, AP1S2, ATP6V0D1, ATPAF1, AXIN2, BAK1, BCL3, BGLAP, BUB1B, C12orf43, CAMK1D, CCKBR, CCL2, CD3E, CDC73, CELF5, CLXN, CTIF, CUL1, CUL3, DNLZ, DYNLL1, FAM161A, FXR2, HIVEP3, IMP4, LIMD1, LIN7C, LRFN2, MAP2K7, MEIKIN, MPIG6B, MTARC2, NAPA, NCF1, NCOA1, NDNF, NOC4L, OR51E2, P2RY12, PGS1, PLAAT4, PPP1R1B, PPP6R2, PRKCD, PSMA6, PSMG2, PTK6, PTPRO, PXN, RAP1B, RB1, RNF135, RORB, ROS1, RPL15, RPL5, RTN4R, RTP4, S100A7, SGPP1, SIX1, SLC12A1, SLC23A2, SLC4A8, SLC9A5, SMARCB1, SOS2, SPRING1, SRP19, STAT5B, STX4, SUPV3L1, SYCE1, TACR2, TAF5, TBPL1, TBX6, TEK, TGFBR2, THBS4, TOMM70, TSC22D4, TWIST1, UBASH3A, USP17L4, USP18, VEGFA, VIM, WNT6, XRCC1, ZBTB39, ZEB2, ZNF442, ZSCAN5A

Column: mmc5.xlsx-h_all_v2022_1_Hs_symbols-Unnamed_1224
Genes (95): ACP3, ADAM17, ADGRB1, ALPK3, AP1G2, ARID4A, ARNT2, BOK, BRD9, CCAR2, CCDC86, CCL5, CD38, COPS2, CREBZF, CUL2, DYNC2H1, EIF2AK2, ELMOD3, EPPIN, F8, FAM3A, FGF23, FNDC4, FZD4, GAL3ST1, GDPD5, GPHRA, HSFY1, KDM5A, MACROH2A1, MAP3K13, MCPH1, MED24, MED25, MMRN2, MPDZ, MTARC1, NLRC5, NR1H4, OSBPL2, PHF6, PLCG1, PMPCB, PNO1, PPP3R1, PRAMEF19, PRKCE, PTPRR, RAP1GDS1, RB1, RB1CC1, RORC, RPA2, RPL11, RPL27, S100A8, SAPCD2, SCN7A, SHMT2, SIX3, SKI, SLC10A1, SLC12A2, SLC1A5, SLC7A5, SMC3, SNRNP25, SPANXB1, SPHK1, SRP54, STAT6, STRA6, STX5, SUV39H1, TAF6, TAOK2, TEK, TESK1, THBS1, THPO, TNFSF4, TNKS, TOMM22, TRAPPC11, TXN, UBA5, USP38, USP6NL, VEGFB, VIP, WNT7A, XRCC5, ZNF26, ZNF343

Column: mmc5.xlsx-h_all_v2022_1_Hs_symbols-Unnamed_1225
Genes (95): ACE2, ACKR3, ADCY10, AP1M1, ARHGEF2, ATP6V1G1, BAIAP3, BAX, BICD1, BMP2, BRAF, BST2, CAMK2A, CAPRIN2, CCR2, CCS, CD177, CDC5L, CUL1, DNAJC3, DOCK4, DUSP16, EPM2AIP1, FOXL2, FZD9, GALNT16, GDF3, GOLGA6C, HAP1, IRX6, KLC2, LGR4, LIN28A, LPCAT1, LPIN3, MAP7D3, METTL22, MRPL12, NLGN4X, NR2F1, NSMCE3, P2RX6, PAPOLB, PEA15, PID1, PLA2G12A, PLCG2, PRAMEF20, PSD2, PTK7, PTPN11, RASGRF1, RBBP4, RGPD6, RGS9, RNASE1, ROM1, RPL23, RPL5, RPLP0, RPS3, S100A9, SARNP, SCNN1A, SFRP5, SHOX2, SKI, SLA2, SLC10A2, SLC12A3, SPANXA2, SPTLC2, STXBP1, SUV39H1, SV2B, TACR1, TAF7, TEP1, TFE3, THY1, TRIM24, TRIP4, TSPO, TXNRD1, USB1, USP32, VEGFC, VLDLR, VPS4B, WNT10B, YY1, ZBTB40, ZDHHC11, ZNF239, ZNF71

Column: mmc5.xlsx-h_all_v2022_1_Hs_symbols-Unnamed_1226
Genes (97): ACSBG2, ACTN2, ARHGAP10, ARHGAP32, ATAD5, ATP8B4, BANF1, BCR, BID, BRSK1, CCDC3, CCNB1IP1, CCNL1, CD40, CDH1, CLEC7A, DCSTAMP, DDX21, DERL3, DLK2, DNAH11, EFTUD2, ETNPPL, EXOSC5, FAM20B, FZD3, GABBR2, GOLGA6D, H2BC13, HHATL, INSYN2A, IRX3, KIF3B, LNX1, MBOAT4, MCRIP2, MORN2, NEUROD4, NPEPPS, NT5C1A, OR1D4, PCDH19, PHLDB2, PINK1, PLD2, PRKCG, PRRT1, PTGES, RASGRF2, RBBP4, RBBP6, RBBP7, RGPD2, RNASE2, RPL5, RPS3, RPS6KA1, S100A12, SCNN1B, SCYL3, SGCE, SIX1, SKIL, SLC11A1, SLC12A4, SLC52A1, SLIRP, SMURF2, SPATC1L, SPTA1, SRP68, STXBP2, SV2A, TACR3, TAF1, TAF1D, TAF9, TAOK1, TBXT, TESK1, TEX15, TFRC, TGFB3, THBS4, TIMP1, TMEM116, TNFRSF19, TNFRSF4, TUT7, VIL1, VTN, WNT11, YWHAZ, ZBED4, ZBTB5, ZNF583, ZNF77

Column: mmc5.xlsx-h_all_v2022_1_Hs_symbols-Unnamed_1227
Genes (94): ACAP1, ACE2, ARNT2, AVP, BMP2, BMPR1A, BORCS8, C1QBP, CACNA1I, CAMKK1, CCND1, CD28, CD44, CIAPIN1, CXCL16, DEK, DHX33, DOC2A, DPF1, EEF1E1, EI24, ELAPOR1, F2RL3, FASTKD1, GOLGA8M, GRXCR2, HOOK3, IRX1, KIF20B, KLF9, LIN7A, LRRC47, LYZL6, MACROH2A2, MAFB, MAP3K7, METTL4, MICALL2, MIXL1, MNMIP1, MPZL1, NDEL1, OVOL2, PAN2, PLEC, PRKCH, PTPRC, RAB11B, RBBP7, RBM3, RNASE3, RNF185, RPL11, RPL6, RPS4X, RPS6KA1, S100A13, SAP30, SCNN1D, SETD6, SF1, SIAH2, SKI, SLC12A1, SLC12A6, SLC13A1, SLC1A1, SLC2A10, SMARCC1, SNX4, SPSB2, SRC, SRP72, ST6GALNAC5, STXBP3, TADA2B, TAF10, TARBP2, TEX12, TGFB1, TGFBR1, THPO, TUSC3, TWF1, TXK, TYRO3, USP17L3, USP38, VTN, WFS1, WNT2B, XCL1, ZBED1, ZNF568

Column: mmc5.xlsx-h_all_v2022_1_Hs_symbols-Unnamed_1228
Genes (93): ACOD1, AGXT2, ATP2C2, ATP5MF, BBS1, CACNA1H, CACNG8, CALR, CASQ1, CELSR1, CLMN, CNOT6, CX3CL1, DALRD3, DNAJC30, DRGX, DUS3L, FNIP2, GPAA1, HESX1, HIGD1C, ICAM5, JPH4, LBH, NDRG4, NELFA, NEMF, NOL12, NRP2, NSMCE3, OGT, PHACTR2, PITPNM1, PLA2G10, PLSCR1, PLSCR3, PNPLA4, PRKCI, PRMT3, PTPRK, PUM3, QTRT2, RBBP8, RBM15, RBM4, RBP4, RECQL5, RNASE4, RNF10, RPL26, RPS6KA2, RPS6KA3, S100B, SCNN1G, SHC1, SKIL, SLC12A2, SLC15A1, SLC1A2, SLC20A1, SMARCC2, SMPD3, SORCS2, SRF, SRPRA, SURF4, SYT7, TAF1, TAF11, TBX2, TECR, TGFB1I1, TGFBR2, THRAP3, THY1, TPGS1, TSPO, TTLL7, TYK2, UBB, UBXN8, UCN2, USP32, WAS, WDR76, WNT9A, ZFP36, ZG16, ZNF250, ZNF480, ZNF557, ZNF93, ZNFX1

Column: mmc5.xlsx-h_all_v2022_1_Hs_symbols-Unnamed_1229
Genes (94): AARS2, ACTR8, ADAMTS12, ALKBH1, ALS2, AVEN, BARD1, BCL2, BHLHE41, BMI1, BMP2, BTBD10, C7, CACNA1G, CACNG7, CAPN2, CCRL2, CD4, CLDN12, CLIP4, CTDP1, CXCL12, DARS2, DHDDS, DYRK3, EMILIN2, FBXO31, GPT2, KLK4, KMT2C, MAFB, MED12, MRPL14, MRPL33, NOTUM, NPRL3, NR4A3, NRIP1, NRP1, PKN1, PML, PRODH, PSMC1, PTAFR, PTK7, PXN, RAB11A, RBL1, RBM8A, REL, RNASE6, ROCK2, RPL10, RPL37, RPS6KA2, RPS6KA3, RREB1, SALL1, SAP30L, SCO1, SGK1, SHH, SLC12A3, SLC15A2, SLC18A3, SLC1A1, SLC20A2, SLC23A2, SMARCD1, SNCAIP, SRGN, SSR1, STARD8, TAF12, TAF2, TBX5, TGFB2, THY1, TIE1, TLN1, TLR3, TMEM185A, TMEM237, TRIM21, UBB, UBE2D3, USP30, VAMP1, WNT1, WNT3, WNT9B, YRDC, ZFP37, ZNF587

Column: mmc5.xlsx-h_all_v2022_1_Hs_symbols-Unnamed_1230
Genes (92): ACOX2, ADGRV1, AP3D1, ATP5MJ, ATP7A, BAX, BBS2, BMPR1B, CACNG6, CARNS1, CASR, CCDC47, CD53, CLCA2, CLDN10, CSMD1, DCLK1, DMRT3, ELMO3, ERMP1, GALNT17, GFPT2, GPATCH3, GTPBP1, IQGAP1, KIF23, KLHL22, LBH, LNX1, LZTS2, MEAF6, MRPS26, MTRFR, NIBAN2, NLGN2, NR1I2, NR1I3, PKN2, PNPO, PRKRIP1, PTPN1, RAPGEF5, RAPH1, RBL2, RECQL5, REG1A, RELA, RIOX1, RNASEL, RPL11, RPS3, RPS6KA3, RPS7, RXRA, SCT, SLC12A4, SLC16A1, SLC1A3, SLC23A1, SLC26A6, SLPI, SMARCD2, SOX6, SPRY4, SSBP1, SSR2, SYNGAP1, TAAR5, TAF13, TAF4, TBXA2R, TGFBI, THRAP3, TIAM1, TIGAR, TK1, TLR1, TLR4, TYRO3, UBE2B, UBE2G2, USP9X, VAMP2, VASH2, VPS25, WDR45B, WNT5A, WT1, ZBED2, ZBTB14, ZC3H12A, ZNF43

Column: mmc5.xlsx-h_all_v2022_1_Hs_symbols-Unnamed_1231
Genes (93): ACOD1, ACOX3, ADAMTS1, AGBL4, ANKRD27, BMP2K, BMPR2, CAMK1D, CD3E, CDK5R1, CDT1, CHRNA6, CLDN8, CLRN2, FBN3, GDA, GPRC5A, HDAC3, HS3ST4, IL20RB, KATNBL1, KIRREL3, LDB1, MAD2L1BP, MAP3K7, MED12, METTL18, METTL3, MKKS, MRPS24, NKX2-1, NOL9, NR1H4, NUDT11, PEX5, PLEKHA3, POM121L2, PRKD1, PRKN, PRKRIP1, PTGDR, PTPN2, RAD1, RAPGEF2, RARS2, RBM10, RECQL, REG1B, RELB, RNF5, RPL23A, RPS27A, RPS6KB1, RPS7, RXRB, SCD5, SCTR, SEMA6A, SH3PXD2A, SIAH1, SIM2, SKP2, SLC12A6, SLC13A1, SLC16A2, SLC1A3, SLC1A4, SMARCD3, SPSB2, SSR3, STAC, TAF7, TBC1D5, TBXAS1, TFEB, TGFBR2, TK2, TLR2, TNF, TNN, TNRC6C, TTC21B, TTI2, UBE2I, UBE3A, UBL5, VAMP7, WIZ, WNT7A, XBP1, ZBED3, ZIC2, ZNF28

Column: mmc5.xlsx-h_all_v2022_1_Hs_symbols-Unnamed_1232
Genes (92): ACTG1, ADAMTS12, AKT1S1, APOBEC3G, ARHGEF1, BDKRB1, BMP3, BRCA2, BUD31, CAMP, CASP8, CASQ2, CCDC92, CCL1, CD248, CHID1, CLDN6, CRLF1, CTDSP1, CTR9, DAZAP2, DIABLO, DPF2, FBH1, HGS, HS3ST3B1, ITGBL1, JAM2, KAT2B, KCNE2, KDM5C, KIAA0319L, KLF5, LIN28A, MED13, METTL14, MICALL2, MRPS15, MTRF1, NADSYN1, NEXN, NOL9, NR1D2, NR2E1, NTNG2, OGT, OR2B8, OSGIN2, OTUD5, PCDH10, PITPNM3, PTGER1, RARA, RBM4, REL, RELA, RIMS2, RPL24, RPS15, RTN4R, RXRG, S100A8, SEC13, SIAH2, SIX1, SLC14A1, SLC17A1, SLC1A1, SMARCE1, SNRNP40, SPTBN4, STAT3, SYK, SYNJ1, TARBP2, TGM2, TLR4, TMPRSS3, TNFAIP3, TRIM34, TYROBP, UBE2L3, UTP3, VPS4B, WLS, WNT11, WNT3A, WTAP, XDH, ZNF3, ZNF329, ZNG1A

Column: mmc5.xlsx-h_all_v2022_1_Hs_symbols-Unnamed_1233
Genes (89): ABCG1, AGBL5, APPL2, C8A, CAPN3, CCL2, CD3E, CD3G, CHRFAM7A, CLDN2, CPLX3, DAZ3, DCTN5, DMTF1, DNAJB14, ELOVL3, EPS8L2, EXOSC9, GDF5, HS2ST1, HS3ST3A1, LIN28A, MACROH2A1, MED21, MICAL1, MRPS11, MUC1, MYH14, MYPN, NCK2, NOS1AP, NR1I3, NUP155, OVOL2, PBK, PDZD7, PSEN1, PTGER2, PTS, RARB, RELA, REST, RHOU, RNFT2, RPL38, RPS20, RPS6KA5, RTN4, RXRA, S100A10, S100A9, SEC14L1, SIX3, SLC15A1, SLC1A2, SLC1A6, SLC34A1, SLITRK6, SMO, SNIP1, SPOCK2, SPRY4, SSTR5, STIM1, SUMO1, SYN1, SYNJ1, SYNJ2, SYT13, TAF9, TASL, TBL1X, TENT5A, THBS1, TIMELESS, TLR5, TNFRSF1A, TNR, TOP1, UCHL1, USP30, WNK1, XBP1, XDH, XRCC2, ZFYVE28, ZNF322, ZNF627, ZNF8

Column: mmc5.xlsx-h_all_v2022_1_Hs_symbols-Unnamed_1234
Genes (89): ABHD11, ACP5, ADGRB2, ARHGEF7, ATAT1, AVPR1A, AXIN1, BBS4, BCCIP, BCL2L1, BCR, BCS1L, BMP4, BRCC3, C8B, CCL3, CLCA2, CLDN1, CLOCK, CNBP, CUL3, DAZ2, DDX23, DDX39B, DEPTOR, DGKI, E2F8, EIF5B, ELL3, ELOVL7, FERMT1, FOXH1, GEMIN7, GIT2, HS3ST2, HYCC1, KLHL22, MAPKAPK2, MRPS9, MVB12B, MYOM2, NCOA3, NR1H4, PAK5, PBXIP1, PRDM16, PRKCQ, PTPN4, PURA, RAB11FIP3, RARG, RBP4, RELB, RET, RPRD1B, RRAS, RXRB, S100A10, SALL2, SEH1L, SEMA3E, SETD3, SKI, SLC15A2, SLC18A1, SLC1A3, SLC1A7, SNAI1, SNAP25, SORL1, ST3GAL4, STAT3, STK3, SYN2, TAL1, TBP, THBS2, TLE6, TNXB, TOP2A, TOP2B, TSPAN8, UCHL1, UCN, XG, XRCC5, ZGPAT, ZNF768, ZNRF1

Column: mmc5.xlsx-h_all_v2022_1_Hs_symbols-Unnamed_1235
Genes (93): ABHD13, AGBL4, ARHGAP11A, ATP6V0E1, AXIN2, BABAM2, BDKRB2, BMI1, BMP5, BZW1, C8G, CCDC3, CCL3L1, CCL5, CDC16, CFB, CLDN9, CLSTN3, DEFB135, DNAI4, DPH7, E2F8, EFHD1, HAND1, HDAC9, HS3ST1, IKBKE, INIP, KATNBL1, KIF16B, LDLRAD4, LPAR2, LRFN1, LSAMP, LZTR1, MAP1LC3A, MAP3K13, MDM4, MRPS6, NR1D2, PANK4, PCBP4, PGAP1, PHOX2B, PPP1R9B, PRDM15, PRKCZ, PSMD10, PTCD2, PTGER3, PYCR1, RB1, RCVRN, RFC1, RFPL1, RPLP0, RXRG, SALL1, SELENOK, SEMA6D, SIX1, SKIL, SLC16A1, SLC18A2, SLC2A1, SNX1, SOD1, SPHK1, SPN, STK3, STK4, SYP, SYT3, TAL2, TCEA1, TCF7L2, THBS3, TLR9, TOP2B, TP53, TPBG, TRIB3, TRIM39, TSPAN4, TTBK1, UCP1, UCP2, UPF1, USP9X, WNK1, YES1, YY1, ZNF10

Column: mmc5.xlsx-h_all_v2022_1_Hs_symbols-Unnamed_1236
Genes (91): ACSS2, ACTB, ACVR1, ADI1, AFAP1L2, ALDH18A1, ARHGAP28, ARHGEF11, ATXN7, AXIN1, B2M, BAP1, BBS4, BCL2, BMP2, BMP4, BTG1, CALM1, CAPN2, CARF, CCL4, CCL7, CCNA1, CD81, CDKL5, DDX24, DEFB136, DMTF1, DNAJA3, DPF2, DPP10, ELOC, FBXL20, H2BC12L, HIVEP3, HSP90B1, KIF20B, KLHL15, KRTAP4-4, MAPK12, MBD2, MRPS5, MTMR2, NCR1, P4HB, PRDM14, PRKAA1, PTPN6, PTTG1IP, PUM1, RFC2, RNFT2, RPS3, RYK, RYR2, S1PR2, SCGB1A1, SENP7, SESN2, SINHCAF, SIX3, SLC16A2, SLC18A3, SLC25A44, SLC2A4, SLC39A10, SLC6A4, SLTM, SNTB2, SOD2, SORBS2, SREBF1, ST6GAL1, STK24, STK4, SYT1, TBX1, THBS4, TNF, TPD52L1, TPM1, TRIM46, TTC5, UBE2N, UCP2, VCPIP1, XPR1, YWHAH, ZNF12, ZNF419, ZP3

Column: mmc5.xlsx-h_all_v2022_1_Hs_symbols-Unnamed_1237
Genes (89): ACD, AXIN2, BAD, BCL6, BMP4, BTK, C3, C9, CACNA1G, CCDC102B, CCL5, CCL8, CCNB1, CCND2, CELA2A, CEP290, CNBP, CX3CL1, DEFB134, ECE2, ELOB, ENOPH1, EOMES, EPC1, ESAM, FIGNL1, FMN2, GTF3C4, HCN3, KDM5A, LMBRD2, LRRC8E, MAD2L1BP, MAFK, MARK4, MED23, METTL8, MGARP, MRPL41, MT-CO2, NDRG4, NDUFAF2, NHEJ1, NMNAT1, NUP93, PPP1R9B, PRKDC, PRM3, PSMD13, PSMD4, PTGER4, PTP4A1, RDX, RFC1, RFC3, RGP1, RIPOR2, RPS5, RYR3, S100A4, SLC17A1, SLC19A1, SMC1A, SOCS3, SOD3, SORL1, SRGAP2C, SSTR1, STK11, STX1A, SYT4, TBL1X, THNSL2, THY1, TLCD3B, TMEM79, TNR, TREM2, TRIO, TUBB6, UBL7, UCP3, UMPS, WIZ, WNK4, ZAP70, ZDHHC7, ZNF19, ZNRF1

Column: mmc5.xlsx-h_all_v2022_1_Hs_symbols-Unnamed_1238
Genes (90): ABHD13, ACTG2, ACVR2A, AGBL4, AKNA, AMBRA1, ARHGEF17, ARHGEF5, ATXN7, BAK1, BCAT1, BCL10, BMP6, BRAP, BSN, CCL11, CCL7, CLIC3, CXCR4, DLL1, ECHDC2, FZD1, GEMIN6, GPATCH3, GPR50, H3C7, HSP90B1, KDM5D, KIF2B, LANCL2, LLPH, LONP2, LRRC4C, MAP3K12, MATR3, MED17, MRPL40, NCOR1, NEK11, NOS1AP, OSTC, PIEZO1, PPIG, PRAMEF1, PRDX2, PSRC1, PTGFR, RAB1A, RAD18, RBBP8, REN, REXO4, RFC2, RFC4, RPL30, RPS14, S100A7, SAV1, SCARF2, SECISBP2L, SEMA3F, SLC1A1, SLC20A1, SLC34A1, SLC5A5, SORL1, SORT1, SOS1, SPG11, SSTR2, ST3GAL1, STX3, STX4, SYT5, TBP, THAP11, TIAM1, TNXB, TREM1, TRPC5, UBE2L3, UFD1, USP45, UXS1, VDAC2, VPS72, WNK2, ZFP36, ZNF20, ZNF750

Column: mmc5.xlsx-h_all_v2022_1_Hs_symbols-Unnamed_1239
Genes (91): ABCC8, ADAMTSL5, ADGRB3, AICDA, BCO2, BOK, BRMS1L, C1QBP, CASTOR1, CCL13, CCL8, CCT3, CD4, CFAP69, CHD7, DAZ4, DYNLT3, EIF4A3, ENC1, FBXL20, FIG4, FZD1, GFI1B, GPR37L1, H2AC11, HERC2, HPSE2, LDB1, LHX3, LONP1, LRP8, LRTM2, MARCHF7, MATR3, MED26, MRPL38, MYPN, NDFIP1, NUDT15, OGT, PBLD, PDLIM1, PKD2L1, PRAMEF2, PRKG1, PRSS12, PTEN, PTPN11, RAB13, RAD9A, RBFA, REST, RFC3, RFC5, RIMS3, RPAP2, RPL39, RPS15, S100A7, S100A8, SASH3, SCG2, SCGB1A1, SELENOK, SERPINB3, SLC18A1, SLC1A3, SLC20A2, SLC66A2, SLC6A1, SOS2, SSTR3, STX4, TAPBP, TBX2, TEAD4, TESMIN, TP53, TRAF2, TRPM2, UGGT1, UMOD, USP9Y, VDR, WASF1, ZEB2, ZNF16, ZNF24, ZNF335, ZNF350, ZNF668

Column: mmc5.xlsx-h_all_v2022_1_Hs_symbols-Unnamed_1240
Genes (90): ABHD13, ARHGEF10, ARID1A, ATP6V1E2, BAG1, BAIAP3, BCL7A, BMP4, C3, CCL11, CCL14, CCND1, CD2, CHP2, CNTN2, CPSF7, CTR9, DUSP16, DYNLT2, ELMO1, FZD4, H2BC11, HEPH, IFT70A, IST1, LAPTM5, MED27, MFN2, MRPL36, MXD3, MZF1, NIBAN2, NR1H2, PGM2, PIGP, PIP5K1A, PREX2, PRKACA, PRKG2, PTGIR, QARS1, RAC1, RAD17, RAP2C, RFC4, RPS19, RPS6KA3, RSPH1, RTN4, S100A8, S100A9, SAMSN1, SEMA3B, SEMA4G, SEMA7A, SERPINB4, SKOR2, SLC18A2, SLC1A4, SLC25A1, SLC6A2, SLC8A3, SOX1, SPCS2, SPP1, SSTR4, STX5, TAAR2, TADA2B, TBX5, TCIM, TEK, TJP1, TOLLIP, TRAF6, TRIM27, TRIM55, TRIO, TSC1, TUBAL3, UBL7, VEGFA, VPS51, XCL2, YBX3, ZBED3, ZBTB16, ZC3H12A, ZC3H14, ZFHX4

Column: mmc5.xlsx-h_all_v2022_1_Hs_symbols-Unnamed_1241
Genes (89): ADTRP, AP3D1, ATG101, AXIN1, BCAT1, BID, BMP5, BMP7, BTC, BTK, C2CD5, CCL13, CCL15, COPS3, CSDE1, DYNLT1, EFHC2, FARP2, FGGY, FXR1, FZD6, H1-10, HSP90B1, ICAM5, JHY, MAFB, MAGEF1, MCU, MDC1, MED7, MMP28, MOGAT2, MRPL19, MRPL34, MTA2, MYO5C, MYOCD, NAV3, NEUROD6, PCDHB16, PIP5K1B, POMK, POU2AF1, PPFIA2, PRKACB, PTGIS, PTPN13, RAC2, RAD21, RASAL1, REL, RFC5, RFPL1, RFX3, RPP21, RPS27, RPS6KB1, S100A12, S100A9, SCRT1, SLC18A3, SLC1A7, SLC6A3, SLCO2A1, SMURF1, SOX2, SPRR3, SSTR5, STIL, STXBP1, SYNGR3, TBX6, TERT, TRIM63, TRPC5, TTK, TUB, UBQLN4, USP45, VAV1, VCP, VEZF1, VGF, ZBTB25, ZC3H14, ZFP69B, ZNF304, ZNF665, ZNFX1

Column: mmc5.xlsx-h_all_v2022_1_Hs_symbols-Unnamed_1242
Genes (88): ADGRG1, ADIPOQ, APBB1IP, AXIN2, BCL11B, BMPR1A, BORA, BUB1B, C2CD2L, CCL14, CCL19, CDK5RAP3, CELA2A, CHRNA6, CNOT7, CTIF, ENC1, FZD5, FZD9, LHX4, LUC7L, MAPK1, MED20, MFSD2A, MRPL32, NANOG, NAV1, NKD1, NKX6-2, NOLC1, PDE4DIP, PIGZ, PIP4K2B, PLA2G7, PPFIA1, PPP1R26, PRDM16, PTGFR, PTPRA, QDPR, QRSL1, RAD23A, RAF1, RELA, RFPL1, RFX2, RGS2, RNF112, ROBO1, RPP21, RPS15A, RPS28, RTN4RL1, S100A13, S100A14, SDCBP, SKOR2, SLC19A1, SLC2A4, SLC6A4, SLCO1A2, SORBS2, SOX3, SOX7, SREBF1, STAT3, STXBP2, SYK, SYNGR2, TBX15, TF, TFAP2A, THOC2, TIMM29, TLN1, TMBIM1, TOMM20, TRAF1, TSC1, TTN, VAV2, VDAC2, VIP, WDR1, WRNIP1, YEATS4, ZNF408, ZNF69

Column: mmc5.xlsx-h_all_v2022_1_Hs_symbols-Unnamed_1243
Genes (91): ACOXL, ACTA2, ACTG1, ADAM17, AGBL4, BAZ1B, BCAT2, BMP5, BMP6, BMPR1B, CADM3, CARF, CCL15, CCL21, CCNE1, CDK11A, CEP135, CNTNAP1, DDO, EFHD1, ELOVL4, EZR, FBH1, FCHSD2, FZD1, GPR55, HMGA2, HOPX, LRP8, MAP9, MAPK3, MED12, MRM1, MRPL11, MTOR, MYO18B, NKD2, NMT2, NOD2, PAN2, PARP9, PCDH15, PHAF1, PLA2G6, POU2F2, PRDM15, PSMD6, PTBP1, PTGIS, PTPRB, RAB7A, RAD51, RADIL, RCSD1, RELB, RFX1, RFX3, RGS4, RIPOR1, RNF123, RPA3, RPS19, RRM1, S100B, SCD, SCRN1, SCYL1, SEC11C, SIX1, SLC20A1, SLC22A1, SLC25A31, SLC6A6, SOX4, SPIRE1, SREBF2, STXBP3, SYNGR1, TBPL1, TCF4, TEP1, TFR2, TFRC, TRAF2, TSC2, TULP1, UBXN8, VCAM1, WNT3A, ZAN, ZNF75A

Column: mmc5.xlsx-h_all_v2022_1_Hs_symbols-Unnamed_1244
Genes (90): ACTB, ARHGAP24, BDKRB1, BGLAP, BRS3, BTBD7, CASP3, CBX8, CCDC61, CCL16, CCL23, CHRFAM7A, CLDN5, CLEC6A, COPS3, DDA1, DELE1, DLGAP1, DPF2, DYNC2I2, EIF4H, FGFBP1, FOXN1, GPR52, HELZ2, HSD3B7, KCNAB2, KIAA0319L, MAPK4, MARF1, MRPL9, NEURL1, NOL10, NPAS3, NRIP2, PAX8, PIGQ, PLA2G10, PPP1R15B, PSRC1, PTPRB, PTPRC, PUM3, RAD51C, RAP2A, RARA, RFX2, RFX4, RPS3, RRM2, S100A14, SAP130, SEMA4A, SEPTIN7, SERPINB3, SHLD2, SKIL, SLC20A2, SLC22A3, SLC6A1, SLC6A9, SLC8A1, SLIT1, SMARCAD1, SOX5, SPEF2, STX4, STYX, TAF1, TBC1D4, TBX3, TFRC, TGFB1, TGIF2LX, THBS2, TMIGD3, TRAF3, TSG101, TXK, UBE2O, UEVLD, VEGFA, VPS4B, WAS, WNT10A, ZBP1, ZBTB8A, ZNF521, ZNF552, ZNF79

Column: mmc5.xlsx-h_all_v2022_1_Hs_symbols-Unnamed_1245
Genes (90): ABCC8, ACVR1B, AICDA, AKNA, ASPSCR1, AVPR1B, B3GNT5, BLM, BMP2, BMP6, CALCA, CCDC3, CCL17, CCNF, CD3E, CD80, CEACAM1, CNOT12, CXCL6, CXCR4, DPF3, DUSP22, FAM111A, FCHSD1, FIZ1, HNF1A, ITGA8, KAT6A, L3MBTL2, MAP6D1, MRPL1, MRRF, MT-CO1, NKD1, NUP58, PLPPR4, PNPLA3, POLR1C, PRAMEF22, PRKAR1A, PTGS1, PTH, PTPRC, PTPRH, RAD51B, RAP2B, RARS1, RBM8A, RC3H2, REST, RFX3, RFX5, RGS7, RPS4X, RS1, RXRA, S100A7, S1PR2, SCNN1A, SEPTIN3, SFRP1, SLC12A6, SLC22A2, SLC25A1, SLC6A3, SLC9A1, SLIT3, SOX9, SRGAP3, STX5, TAF12, TBC1D3, TERT, TGFB1I1, TGFBR2, TGIF2LY, TNF, TRAF5, TRMT2B, TTBK1, TTI1, TTK, TUBA1C, TYK2, VEGFB, WNT3, XPO1, ZBTB3, ZMIZ2, ZNF85

Column: mmc5.xlsx-h_all_v2022_1_Hs_symbols-Unnamed_1246
Genes (88): ACAD11, ALOXE3, AP5B1, ASH2L, ATCAY, BMERB1, BMP7, BMPR2, BRPF1, BSG, CCL18, CD8A, CDY2A, CLIP1, CLOCK, CLXN, CROCC, CRPPA, CXCL11, DGKI, DHFR, ESRP2, FASTKD3, GLP2R, HMCES, HNF1B, KALRN, LMNB2, MAP3K7, MAPK6, MASTL, MOK, NDEL1, NDRG4, NKD2, NOD2, NOL10, NR1H4, OLAH, OR1D4, PARP14, PBX4, PIAS1, PINK1, PRAMEF15, PRMT6, PTGS2, PTPRD, PTPRJ, RARRES2, RB1CC1, RFX4, RFXAP, RIT2, RPS6, S100A8, SCNN1B, SCT, SEL1L2, SESN2, SETDB2, SFRP2, SGSM2, SLC22A4, SLC8A2, SLCO2A1, SLITRK2, SNAP91, SOX10, SURF4, SYNPO2L, TACR2, TGFB2, TGFBR1, TGM2, TNFAIP6, TRAF6, TRIM27, TTN, TYRO3, UBE2H, VEGFC, WNT5A, XPNPEP3, YWHAB, ZFP64, ZNF669, ZNF91
